Paper: PMC10584686
Source: Rummagene, which extracts columns of genes from supplementary tables. Genes are given as human symbols even where the study used another organism, and not in the table's order.

Column: 41586_2023_6604_MOESM19_ESM.xlsx-EDF1E-Unnamed_0
Caption: **Source Data**  Source Data Extended Data Fig. 1
Genes (5): GSC NID2 GATA4 PDGFRA HHEX

Column: 41586_2023_6604_MOESM25_ESM.xlsx-EDF12f-Unnamed_0
Caption: **Source Data**  Source Data Extended Data Fig. 12
Genes (7): TEAD3 TFAP2C TP63 POU5F1 OVOL1 SDC1 GATA2

Column: 41586_2023_6604_MOESM4_ESM.xlsx-CTB_vs_STB_DEGs-Name
Caption: cluster 10 is cytotrophoblast-like cells, as indicated above (Fig. 6a,c and Extended Data Fig. 1**2**)  Cell annotation of human SEM cells. a, Cell annotation of human SEM. b, List of CTb-like and STb-like annotated cells. c, Normalized gene expression of top 50 differentially expressed genes that are upregulated in CTb-like compared with STb-like cells (Extended Data Fig. 12e)
Genes (49): ANXA3 ERRFI1 FTH1 PTMA SERPINB9 LDHA HAND1 CLDN7 SLC40A1 CD9 S100A11 LY6E FTL PAGE4 DSP MUC15 VAMP8 ID1 IER3 SGK1 PLIN2 S100P CTSV SPINT2 JUND TUBB2B CDKN1C IFI6 KRT19 LGALS3 PHLDA2 HPGD PRDX1 HSPB1 CCR7 CLDN6 KRT8 GSTP1 MLLT1 KRT18 SQSTM1 TPM1 GAPDH SLC3A2 TMSB10 S100A10 CD164 RAB25 TAGLN

Column: 41586_2023_6604_MOESM3_ESM.xlsx-Human_SEM_markers-gene
Caption: cell cluster, although detailed marker analysis suggested that a subset of the amnion cluster **1**  Human SEM scRNA-seq analysis related gene expression list. Top markers (average log2(fold change )> 0.25 and one-sided Wilcoxon text P value < 0.01) of each of the 13 cell clusters in human SEMs, as identified by Seurat package using one-sided Wilcoxon test
Genes (1232): HGF CALN1 LDHA GLIPR1L1 HOXC8 NALF1 CA4 ODAM CTSV ADGRV1 CSMD2 NTRK2 PLXNA2 SLC1A1 ESAM PKP2 SPON2 NRXN1 MCF2L2 GPX2 DCLK1 EGLN3 LEFTY1 TAGLN2 SAMD3 SLC7A8 MLLT3 FGD4 PLCB1 PAX7 TPST1 CBR1 TCN2 FAM89A CDH4 CD164 NANOG SYT10 CTNNA3 CSGALNACT1 ZFPM2 NTS LCP1 PRTG MEIS2 PCOLCE MT1X ENTPD1 SAMD5 VTN DGKK SFN ZIC2 CD177 ITGA2 BACH2 GSN NLGN1 MIXL1 TIE1 LHX1 IGFBP7 PITX2 SMAGP PODXL EMP3 ART5 ID3 SLC22A23 SETBP1 ADAM19 TMTC2 ADD3 CYP19A1 PCDH17 SNTG2 DKK2 HPGD SLC2A1 KHDRBS2 PRLR PRICKLE2 MPPED2 SLC7A11 FOLR1 HPSE2 SCN7A ADGRF5 CFAP47 NTRK3 PLPP3 DPPA4 SIPA1L2 CLDN4 NID2 SERINC5 LRRC75A PLXNA4 GRHL1 MYOF SLC7A7 LOX KCNG3 CLIC5 USP44 LAMA1 CST4 KALRN FAR2 RBM47 FGA NAV3 GATA4 LYN ARHGAP44 UNC5D RPL22L1 PLD1 ISM1 RTL9 SFRP1 THBS1 GRIP1 LRP1B MEIS1 CALCRL KIAA0825 PLAGL1 DIPK2B PRKCE COL25A1 LYPD6B DLGAP1 VTCN1 AFF3 FHOD3 PLAAT3 FAM184A ARHGAP10 SLC41A2 PAG1 THRB CSF2RA TTR MID1 FGF13 GRAMD2B ATP1B1 CENPF PDE5A SHISA6 GRHL2 LRRC4C LRP2 PLCXD3 GASK1B PRAP1 COLEC12 NECTIN3 CA10 GAB2 CXCL14 SLC24A2 PRDX1 PRKG1 TMTC1 SEMA6A ADGRL3 FBLN2 LRIG1 ESRRG FUT8 MYO1D EPSTI1 POU5F1 ADAMTS18 ZC2HC1A FGF10 ERVW-1 CLSTN2 EYA1 CBLB MYCT1 MAGI3 TRIM55 DACH1 RASSF6 BMP2 ZNF292 HOXA10 HAPLN1 FAM107B DUSP6 SLC13A4 GALNT13 PKIA GALNT10 ADGRL4 KRT17 NEURL1 CLMP ABCG2 ITGA9 KIAA1217 PLIN2 ZNF804A S100A10 RGS7 TNNT2 UACA TP63 FRMPD4 ALK SLCO2A1 PIEZO2 HAS2 TENM4 KAZN DGKI CHST11 ADGRG6 AMOT TENM2 FRZB UBASH3B FBN2 AK4 DOK4 ATF3 BPNT2 KDR ADAMTS19 OLFM3 SAMD4A GPC5 DCC GNG2 BICD1 LGALS2 PCDH19 STEAP1B HAND2 SDK1 CDH20 LEF1 VASH2 MAGI2 PYGO1 ST6GALNAC5 EXOC6B RYR2 GNA14 CLU WWC1 NTM RAB25 BNC2 GJB1 DLC1 DUSP4 VEGFC CPNE8 TLL2 PPFIA2 SCN9A PHACTR1 H1-5 SHISA2 WWOX PID1 KCNH7 COL23A1 OPCML LYPD3 MARK1 ZEB1 S100A6 MMP1 CCBE1 PLCE1 SLC7A2 CAMK2D LGR5 PLCL2 GYPC CGA PHC1 KRT8 TPM1 PLVAP CDH11 STX18 DRD2 HPCAL1 NECTIN4 LZTS1 DGKH KCNQ5 ZNF521 MT2A FZD4 PTPRZ1 ZEB2 CST1 AQP1 APOC1 ASTN2 ADAM12 ATRNL1 SPON1 TMEM154 DPPA5 SYT1 LY6E EFNA5 TMOD1 ZNF804B ADAMTS6 PTPRG MAP1B TIMP4 EPHA6 ATP10D KLHL29 MAML2 GRIN2B SERPINE2 CLDN6 RELN MAN1A2 MGLL RASGRP3 SLPI MT1E CPNE4 COL6A1 FBXO32 BST2 POSTN APELA ID1 FHDC1 ALCAM NEBL NR2F1 ISL1 NRG3 HSD3B1 ACER2 ERG SEMA6D RASA1 PDZRN4 NKAIN2 IDO1 SPTBN2 DLG2 DLX5 TLN2 LRRC7 CRIP1 EPHA7 ANXA2 HS6ST2 CRABP1 PLA2G2A PELI2 RERG ANPEP FRMD4B CXCR4 ERBB4 ATP2B1 CNKSR3 TOX POF1B RHOBTB3 PLEKHA6 ARHGAP29 TMEM40 CACNA1B NAV2 PTGR1 WFDC2 AASS PDE4D TRIML2 FNIP2 CLVS2 GRID2 LRIG3 PIK3R1 CD9 PLAT IL1RAPL1 AKAP12 GABRP HEG1 FOXQ1 ALDH1A2 CGB3 RUNX1T1 UBE2C CACNA1C GLYATL2 SERPINE1 TSPEAR RAB23 PTMA PPP1R15A ADAMTS1 NXPH2 NPFF CCDC141 TREM1 RASSF8 CRHBP MESP2 GJA4 PRSS35 ANXA1 ELMO1 SLC35D1 IFI6 COL1A1 CDH12 SRPX2 MTSS1 S100Z GSTA2 ASXL3 SORBS2 TEAD1 FOXO1 PCSK5 MAN1A1 TRPV2 COL5A2 HTRA4 GRIA3 GRP APOA1 CNKSR2 PPM1B TMEM54 CGB5 TOP2A CRIPTO DENND2C PECAM1 SLC40A1 TBX20 DIAPH3 TIMP1 BCAS3 TACR1 PSTPIP2 FAM20A ST3GAL1 SESN3 XKR4 CSF3R PTPRD RHOBTB1 TRABD2B COL2A1 TGFBI CLDN10 TYRP1 PBX3 PLD5 HOPX MAMLD1 ANKRD1 RBMS3 CDH10 RNF128 GREM2 CLIP4 PAMR1 HOXB3 PALLD KIF26B HTR7 MERTK FST AHNAK TAC3 SH3RF3 ZNF611 PPP2R2B PDZRN3 CFAP95 SELENOP TMEM200A PPFIBP2 THY1 MED13 DIAPH2 BMP6 PLCB4 AGBL4 DYNAP SLC35F3 NPNT DIO3 SPARC COL1A2 DIO2 SEMA5A SMYD3 ITGB4 DGKB ITPRID2 IL32 XAGE2 NKAIN3 SH2D4A LGALS3 ANOS1 B4GALT1 NR2F2 P3H2 CHL1 NNAT ST6GALNAC3 ATG7 CCN1 ANO4 FOS APOM UNC13C GPR155 APOE TRPC5 THSD7A PATJ RAB17 PSKH2 CLIC3 SOX2 AKAP19 TMEM135 SLIT2 SVEP1 RARRES2 MME KLHL4 ROR2 SMLR1 PLK2 ANGPT2 HCN1 VCAN CR1L SUCNR1 TTC6 FREM2 ARID5B TSHZ3 KRT16 WLS KCNMA1 TEK PCBD1 TECRL SOX17 PLOD2 TENT5A HBZ MTUS1 PCDH15 SEMA3A SLN NLGN4X SSBP3 FNDC3A STMN2 H4C3 LHB CDH1 ARHGAP28 CSMD3 GATA2 CST3 CACNA2D3 SMAD9 DENND4C CTNND2 LMCD1 CLEC1B LIX1 NRCAM FGFR1 PDPN REEP6 EPCAM RASGEF1B VIM TANC2 GATA3 KCNN2 DSP PRSS12 KLHL14 DOCK3 L1TD1 FCN3 HS3ST1 TINCR TGFB2 AKR1D1 S100A13 SLIT3 CYP1B1 NEDD9 FOXP2 CLDN7 SLC22A3 TUBB2B ZNF503 COL9A2 HECW2 C12orf75 MYLIP PPM1H CAPN6 PRKCH IGFBP5 SLC8A1 VAMP8 DCN HBE1 SOX6 KCNH1 SVIL PRICKLE1 FAM13A SLC2A3 ADM MGST2 ATP7B MT1F HOMER1 CHSY3 SBSPON FN1 GLCCI1 AURKA AKR1C3 POLR3G ADGRL2 BTG2 PSG4 SAT1 FIBIN H1-3 EYA2 TNNI1 CLTRN CENPE CST2 TMEM132D RBM20 PAPPA ASPM S100A16 PRR16 PAX2 SNCAIP FMN2 COL21A1 MESP1 HTR1E SERPINB9 TAFA4 RHOJ CPE GLIPR2 SHISA9 CENPP PLPP1 BMP4 CRISPLD2 TTN COL18A1 TGFBR3 BMPER DES TNFRSF19 RASGRF2 ADAMTS20 AKR1B10 LSAMP TMEM88 LIMCH1 FYB2 RUNX1 ITGA8 EGFR PAX6 BACH1 MAPK10 ARHGAP24 FEZ1 DDIT4 RNASE1 CNTN4 NODAL PDE3A PCDH11X TMEM132B HEY1 CNTN5 ENTREP2 MECOM PRDM14 ADCY2 DOCK9 SMAD6 STXBP6 GPRC5A TREML2 KLF6 OTX2 MEF2C MGAT4C CLIP1 LCN15 MGAT5 CYB5A ENG SULF1 TBXT DSC3 ADAMTS9 NKD1 HLA-B LHFPL6 SLC4A4 VGLL3 ARHGAP18 FTH1 KRT19 ANGPT1 MYL4 ANK2 MBNL3 SGK1 SPP1 SH3TC2 CADM1 MCC LDB2 CRH FSHR GLIS3 CD34 LRRN1 GPR55 COL5A1 EDIL3 CEP85L SHISAL2B LDLRAD4 KCTD16 SORBS1 MYO9A PLEKHG1 KRT18 COL11A1 TFAP2B RHOU ERRFI1 IGFBP6 FLI1 ITGA1 ATP2B4 SP6 MORC4 TENM3 GAPDH LIFR ABCA1 EXPH5 MYL9 CCSER1 TPD52 DSCAM MSX2 HBA2 PAX3 UPP1 ANKS1A TUBB3 SEMA3C MT1G MAST4 BEX1 EPB41L3 VSIR ALPK2 TMEM150C S100A14 SLC38A11 LYPD6 DLK1 CER1 RAMP1 EGFL6 CTHRC1 TERF1 ITGB6 DCAF6 GUCA2A DYNLT3 EPAS1 CPM NCOA3 NEDD4L TPX2 GPC3 SYNDIG1 LHFPL2 BEX5 GNG11 VAT1L MUC15 RSPO3 RNF150 HOXB5 SQSTM1 APLNR SEMA3E PKDCC COL4A2 ACTA2 ACTC1 KCND2 DYNC1I1 CHODL EGFLAM GALNT18 PDGFRA CRISPLD1 SOX5 NRG1 MYL7 MT1M PMAIP1 CYP26A1 IGSF10 GYPB RBP2 GLI3 DPP10 PHLDA2 ANXA3 PLAC1 CYP4X1 CGNL1 AFAP1L2 NPPB LMO1 CCND2 ADAMTS12 HS6ST3 RGS4 RAI14 RAB31 CCKBR SMOC1 GHR ZNF600 ABHD12B MAML3 MT1H RGS5 PCDH7 EFNB2 PMP22 CDH6 GSTA3 RGS13 ICAM2 ATP12A PRRX1 SLC3A2 FABP1 LUZP2 LRMDA CPED1 SST HMOX1 CGB8 DLGAP2 COBL CNMD GALNT17 RIMS2 PTPRB CYP11A1 SHANK2 NRP2 CREB3L1 KCNJ16 ROR1 AFF1 SCGB3A2 CCDC80 GREB1L EZR RIPOR2 GPC6 PIM2 OPHN1 TTC7B DUSP23 GLCE FLT1 RGS16 LGALS1 HSPB1 TPK1 FYB1 NQO1 IHH EPHB2 JARID2 ASIC2 FABP5 DYSF PEG10 MMP10 MPP7 CADM2 DNMT3B NTN1 ZFHX3 CKB KYNU DAB2 FABP7 TMEM178B ACOXL INSL4 CA2 H1-1 SLC7A5 EOMES DAB1 LUM RBP4 SH3RF2 IL1RAPL2 EXT1 ENDOD1 TIMP3 PDZK1 CYP2C18 COBLL1 PKIB MAP2 HBA1 TNNC1 GLDN SPNS2 TFPI2 LMNTD1 GSTA1 ANXA4 UNC5C LRRTM4 NRK FGFBP1 NRXN3 GPC4 SFRP2 FTL TMEM117 TNIK CADPS SNAI2 IRX2 ODC1 F10 PAK3 FGF19 CD274 SLC9A1 SLC9A9 NAALADL2 SHROOM4 DACH2 EDA GATA6 RHOC BRINP1 IGFBP3 HAND1 KCTD8 NCAM1 NHERF1 KCNN4 PDE10A AFF2 CDKN1C NBEA SLC39A2 CDH13 PLPP2 KANK4 SLC4A8 NUCB2 FGF17 S100A11 BAMBI APOC3 LRFN5 STAB2 TRPC4 TM4SF18 SYNPO2 TET2 MKI67 GSTP1 PRKCA RGS6 TMEM132C CDK14 PTPRM MITF MBNL2 COL4A5 GRIK2 FLRT2 BMP5 STS FAT3 VEPH1 HSPB8 PRKD1 PTN CYB5D1 ZBTB16 AHR ABTB2 USP18 EYA4 ITGAV MYO3B FGB GABRB3 AFP ALDH1A1 DTNA PTCH1 TSPAN5 TACC2 LIPG LARGE1 HS3ST5 SPINT2 LAMB1 HHIP C1orf21 APOA2 GADD45G HNF4A GRM8 DDR2 PTPRE S100A4 TMEM141 MGP LMO3 PRDM1 CD99 KRT23 GYPE GDA IL6ST ABLIM2 APOA4 DNAJC15 GDPD4 CDH9 LTBP1 HEXIM1 PGM5 NRG2 MFAP5 PPARG S100P PAGE4 DNAH11 TRPM7 ALOX15 TSHZ2 MED12L FDX1 TNC TMSB10 ADAMTSL1 HOXB6 P2RY6 GDF3 GAL SYNE1 FKBP11 TCIM CST6 PIK3C2G GAP43 PGF FGFR2 PRDM6 SYN3 SYTL5 LINGO2 NHS CA12 GPR176 CLDN5 DMD JUND ENC1 CALD1 MACROD2 CREB5 TCF4 COL19A1 HTR2C COL4A1 NMNAT2 FZD5 PCP4 GAS7 APOB CSRP1 DPP4 NRP1 ZBTB20 CD93 ST8SIA4 ARHGAP6 CYRIA FRAS1 DPF3 MTTP TINAGL1 FLRT3 LHX5 RSPO2 CXCL12 PABIR3 RBFOX1 LRRC32 VGLL1 PORCN MYL3 VAV3 HBG1 DKK1 TUBB2A NABP1 ZFHX4 MFAP4 WIPF1 COL3A1 TRPM3 CPEB4 SNTG1 INPP4B NR4A3 TMEM185A COL6A3 TFAP2A SNTB1 SH3PXD2A PRSS23 MMP16 ST8SIA1 ADAMTSL3 CDH2 HS3ST4 HNF1B RIT2 RIMBP2 EPHA4 HKDC1 NPY FNDC3B IER3 GUCY1A1 KRT7 TAGLN ELL2 SGIP1 SEMA3D THSD4 CDK1 RETREG1 DOK6 FGF2 ANK3 COL27A1 EDNRB VIL1 MSX1 CUBN PKNOX2 ATF7IP2 COL6A2 STOM DOK5 KITLG PTK2B FAM110B CHST9 FOXA2 HS3ST3A1 WNT5A PLCL1 FREM1 MYOCD CTTNBP2 PLCG2 CTNNA2 TBX3 COL4A6 NDST3
